Paper: PMC5420801
Source: Rummagene, which extracts columns of genes from supplementary tables. Genes are given as human symbols even where the study used another organism, and not in the table's order.

Column: emm20179x1.xlsx-Table_S3-Unnamed_4
Caption: Click here for additional data file
Genes (198): ARHGEF1 PAK3 WNT2 IPPK OR7D4 DNMT3B GNAI2 RB1 TMPRSS3 AHNAK DEPTOR CLCA2 RAD54L2 AMTN ETS1 RNF44 TP53 TENM3 RBM44 ZNF134 CLEC10A RGL1 LRP1B LRRC24 C12orf56 GIMAP8 PABPC5 CACNA1F TAS2R1 CYP27C1 AGTRAP DZIP1L ZNF469 CCDC14 ALDH1A3 TEX14 SACK1H BCAR1 GPR101 HDX PEAR1 TRRAP DCAF15 USP25 LAD1 PANK3 HEATR5B PCDH19 SAMD4B DSC1 SEC11A FRAS1 REPIN1 MFN2 UBR1 KNDC1 RASGRF2 EGFR DEPDC5 CCAR1 FGF13 PDGFB STK26 PTGER4 DCHS2 SETD2 GPR37 BCAM OR2W1 EPB42 TBX5 FHDC1 ABCA13 PRKCE PPP4R3B PRSS35 TTN CCDC81 MYO18A HTR1A CASP12 POLR2D LTBP3 MPPE1 MIA THOC2 PJA1 FGFR1 NPSR1 ITPR1 PLEKHA7 SOBP CXCL6 DNAJC5 CACNA2D4 PCYT1B PPM1N IL1RAP DTL MED23 BAP1 SYNE4 STKLD1 ZBTB8B DRP2 CCR4 ITGB7 BBS4 RPS3 ZNF333 DDX31 POM121L12 NAPG THOP1 TLR8 ROR1 COL5A1 MET CTPS1 LMOD2 ZBTB3 MAP3K10 SHISA3 CNDP1 FREM3 CEACAM1 DIPK1B LY6H SPG11 ZP4 CKAP2L OSBPL9 OTOF CLSPN XKRX CDC27 PTCHD4 SH3GLB1 VSTM2A MROH2B CACNA1I ADGRL3 GDF15 PRIM1 SLIT2 NFKBIZ MYO3A RFX8 LCN15 AGBL3 RABL6 KCNG1 OR10H4 KIF7 GADL1 CCDC83 ENOX1 PTEN RREB1 DECR1 RUNDC3B TMEM164 PXT1 RARA SLC11A2 OSCP1 POLE TJP1 ATOH8 PIEZO2 PLCL1 AHRR CASK PEAK1 ITPRID2 BDP1 LMCD1 AKAP12 LIAS DNAH6 NFKB2 PLCB3 HDC NOTCH2 TBXAS1 FLNA VAC14 FASN SEC14L6 PRKAA1 CRB2 ASAP2 MUC16 ITPR3 SGK2 TLR10 MALRD1 GATA6

Column: emm20179x1.xlsx-Table_S6-Supplementary_Table_S6_Mutation_rates_of_frequently_mutated_genes_in_gliosarcoma_and_glioblastoma_subtypes
Caption: Click here for additional data file
Genes (10): PTEN IDH1 TP53 PIK3CA PDGFRA EGFR ERBB2 NF1 PIK3R1 RB1

Column: emm20179x1.xlsx-Table_S10-Unnamed_1
Caption: Click here for additional data file
Genes (7): EGFR MET RB1 PTEN PDGFRA NF1 CDK6

Column: emm20179x2.xlsx-Table_S12-Unnamed_4
Caption: Click here for additional data file
Genes (8): PDGFB FGFR1 PLCB3 NOTCH2 GNAI2 IPPK HDC ARHGEF1

Column: emm20179x2.xlsx-Table_S12-Unnamed_5
Caption: Click here for additional data file
Genes (10): TJP1 ALDH1A3 CACNA1I CACNA1F PAK3 ETS1 CASK ARHGEF1 ITPR3 PDGFB

Column: emm20179x2.xlsx-Table_S12-Unnamed_6
Caption: Click here for additional data file
Genes (9): PTEN PDGFB GNAI2 ITGB7 PRKCE MET ITPR3 CACNA1F RASGRF2

Column: emm20179x2.xlsx-Table_S12-Unnamed_7
Caption: Click here for additional data file
Genes (8): ITPR3 PTEN BCAR1 PAK3 PRKCE PDGFB CACNA1I ITPR1

Column: emm20179x2.xlsx-Table_S12-Unnamed_8
Caption: Click here for additional data file
Genes (5): ITPR1 MET TP53 ITGB7 ITPR3

Column: emm20179x2.xlsx-Table_S13-Unnamed_5
Caption: Click here for additional data file
Genes (30): GNAI2 ITGB7 HDC NFKB2 ARHGEF1 ETS1 CNDP1 FLNA TJP1 TP53 CACNA1I CACNA1F IPPK CASK PAK3 PTEN ITPR1 PLCB3 MET FGF13 ITPR3 FGFR1 ALDH1A3 BCAR1 COL5A1 EGFR PRKCE RASGRF2 PDGFB NOTCH2

Column: emm20179x2.xlsx-Table_S14-Unnamed_4
Caption: Click here for additional data file
Genes (118): FBXO15 EIF2AK2 SLC26A8 ESRP1 AGTRAP AKAP12 OSCP1 FRAS1 SLCO1C1 NFKB2 KDM5D ALDH1A3 FREM3 CCDC191 TRRAP PTER TP53 CNGA3 CACNA2D2 AHRR TARS1 PABPC5 CCDC14 SCCPDH CNTROB PRIM1 PEAK1 RREB1 CXCL6 NCOR1 EBF3 GATA6 ZSWIM4 LAYN TTN FANCI TLR10 STAMBPL1 FLNB ZNF699 POM121L12 TKTL2 ETS1 NEK9 UBR1 MAN2B1 LENG8 PPP4R3B VAC14 NR2F2 MYOZ3 ITPRID2 IQCH PRKCSH ZNF805 MIA ACTN4 FGF13 ELP1 SEMA4F POLE GRIP1 GOLGA4 TSC2 WDR43 SLCO1A2 SLC18A2 BDP1 PCLO KCNU1 LY6H DMTN ZNF256 SNX16 MYO18B XYLT1 EIF4ENIF1 PTCHD4 NPSR1 HELQ DNASE1 LCN15 MRPL13 IGSF23 BEST1 CCNYL1 ACAN ASB5 PIEZO2 ADGRL3 PALM3 ACVR1B OR7E24 RASGRF2 SHISA3 LOXHD1 GABRA1 OR2A2 GIMAP8 COL6A3 SVOP OR52A5 AWAT1 CACNA1D RIMS1 ARHGEF1 TBX5 DNMT3A HTR1A MAGEE1 GADL1 CAND1 DZIP1L TXNDC15 NPAP1 CYP27C1 MFSD8 PTEN

Column: emm20179x2.xlsx-Table_S15-Unnamed_4
Caption: Click here for additional data file
Genes (34): TMPRSS3 PCDH19 DRP2 FTSJ1 HEPACAM2 FHDC1 ITPR3 RABL6 SPG11 AHNAK ATOH8 WNT2 EGFR PTPRT TMEM164 TENM3 IPPK PAK3 COL5A1 LIAS ZNF469 FLNA DCHS2 DNAJC5 PEAR1 TP53 EPB42 LRP1B ZBTB8B SACK1H CCDC83 SAMD4B THOC2 CNDP1

Column: emm20179x2.xlsx-Table_S16-Unnamed_4
Caption: Click here for additional data file
Genes (316): KSR1 FKRP RBM28 A2M CFAP46 SHISAL1 RNF180 TCN2 UNC5CL RAB3GAP2 TRIM45 SRRT POLR1F RYR1 BCAN TIE1 DAAM2 NOS3 SOX4 GLMN TTF1 CENPT SARAF MUC6 UBN1 ZNF865 TRANK1 CNTN3 NLGN4Y IQUB TOP1MT UNC80 ANKAR ADGRL4 PRSS33 RNF213 PIK3C2G CDH24 IGDCC3 PP2D1 ZNF470 MTRR ARHGEF2 EPS8L1 CELF4 DCDC1 AK1 PRUNE2 DNAH9 GNL2 NEK4 AZI2 DDX59 TFEC LCOR STPG1 SLC9C2 CACNA1I DSPP SELP GSE1 CSMD3 CPXM2 STRA6 CARD8 ARHGEF38 TBX18 CLCA1 JPH2 ITIH4 CLEC17A PKHD1L1 LRRC71 TMEM200C SETD9 C1QTNF2 MUC2 SSC5D TRIM42 BRAT1 KIAA1210 OR5A2 JAG1 ZFYVE21 IL17RA FNDC1 TEP1 NUP50 RBM5 TRIOBP UTS2R SEL1L TRAIP CAGE1 COL6A3 EMILIN2 KIRREL2 DOCK6 RESF1 CD96 DONSON TLR1 MIPOL1 HNRNPU FGFR3 ADCYAP1R1 FUT8 TDP1 ZNF622 UBASH3B HS1BP3 USP38 NOLC1 SRPRA RECQL5 ANAPC11 DOK3 ZNF573 KDM3B DHTKD1 PGK2 CWF19L1 CACNA1C SLC9A3 HOOK1 ANAPC4 PLCB2 CDKL5 AFP SALL2 FBXO11 ENPEP OASL ALPK2 JADE1 CPLANE1 SPAG6 DLGAP3 PTGER2 HLA-DQA2 HYCC1 H1-10 ACADSB GNAT1 FBN3 TASOR CEP120 COL24A1 IP6K2 SPATA13 SPOCD1 PRRG4 FURIN ZFTA HERC2 BICDL2 NHLH1 PCNX1 KRT8 ACACB MTMR12 SRRM2 CEP112 ADAD1 PKLR MYH11 EVPL SNPH CC2D1B GDF10 AMPD1 ZNF550 MBD5 NOS1 SHMT1 NUP153 GART IQCN PTPRN PAQR7 GALNTL5 SSTR3 MEGF10 SLX9 FREM1 UNKL GAB4 TAS1R3 NPBWR2 CYP4B1 RD3 CDC42BPA UPK2 HERC1 WDR31 ANKFN1 SVEP1 ANKRD11 NIPA1 CEMIP DCC ARFGEF3 MYO1C CNTN1 RNPC3 FBXW8 ERCC6 MED24 ABCA13 SLC35D2 ITPR3 EPRS1 BCLAF1 GIMAP8 PCDHA11 KIF1B TGFBR3 TM9SF1 CAMTA2 SERPINA9 ALPK1 COL15A1 MYO1A ARIH2 PIP5K1B MAGI3 FRAT2 VWA5B1 DYNC1I1 FAM3A USP45 TRPM7 RGS9 PHRF1 CADPS2 ARHGAP12 C15orf40 ZFPM1 ZBED8L RAB10 RLBP1 CARD19 DAOA PPP1R12B OR4C15 SHANK1 PTGFR PDE8A TMCO4 SLC22A5 VPS13C RFC1 SUCO GLI3 MPZL3 PCDHGA6 OR10AG1 SPINT2 CCDC40 ABCA7 CHRM1 IL12RB1 TIGD2 LIFR MAP4K1 ZNF257 KIAA1755 GJB7 SLC4A2 PDZRN4 KMT2E DNHD1 PTRH1 POLRMT FLNB SLC7A8 LAMA3 MRTFA CASKIN1 POFUT4 ITK CERT1 L1TD1 CDC42EP2 NLRP13 OSTC ARTN AKAP9 ADSL INF2 HLX MLXIPL OR51G2 LACTB PATJ TP53 GMPPB KHSRP CDH3 CBX4 TLR6 HFM1 KIAA0232 VAV1 CD55 PTPRF TCHH H3C12 CHSY1 RECQL4 UGT8 GRB14 PRPF18 RAB26 DLL4 SAMD7
